Paper: PMC6284236 (part 2 of 2)
Source: Rummagene, which extracts columns of genes from supplementary tables. Genes are given as human symbols even where the study used another organism, and not in the table's order.

Column: NIHMS1510941-supplement-6.xlsx-CF_11_somatic_snv_missense-GeneName
Caption: and 4,800 de novo SNVs in the HFK sample after 42 PDs (Figure 3D; **Table S4**)
Genes (20): TTC7A HS6ST1 GOLGA8K DNA2 PARD3 BCHE MUC5B DDX11 HAPLN1 SLC36A2 GPR32 BIRC3 PCDHB9 SLC35G5 GOLGA6L22 CCDC74A MUC4 DCDC1 AGBL2 FLG

Column: NIHMS1510941-supplement-6.xlsx-HFK_17_Strelka_somatic_indel_an-GeneName
Caption: and 4,800 de novo SNVs in the HFK sample after 42 PDs (Figure 3D; **Table S4**)
Genes (6): TMPRSS6 LRFN5 DACH1 M1AP SNX24 VWA8

Column: NIHMS1510941-supplement-6.xlsx-CF_11_Strelka_somatic_indel_ann-GeneName
Caption: and 4,800 de novo SNVs in the HFK sample after 42 PDs (Figure 3D; **Table S4**)
Genes (17): RCBTB1 IL33R MED27 CDC42SE2 ATOH8 FOXQ1 ZNF521 VPS13A TRIM37 KDM4C ZWILCH SLMAP TCF12 METAP2 AFF3 CHODL HS3ST4

Column: NIHMS1510941-supplement-8.xlsx-Table_S6-Table_S6_Expression_changes_of_genes_with_promoter_methylation_changes_Related_to_Figure_6
Caption: genes and 0/6 upregulated genes showed expected gene expression changes (Figures 6F and S10; **Table S6**)
Genes (75): DLX1 SMKR1 L1TD1 ME1 ELOVL2 C1orf226 CD40 ALDH1L2 TYMP UQCC4 UBALD1 GPRIN1 PRKD3 CLMP FIBIN PSMC3 COIL CCDC89 CNP B4GAT1 FAM228A TRIM17 NTSR1 NPFFR2 SHCBP1L COX7A1 VWCE RXFP4 CYBA ARSL STT3A CASP8 TADA2B VAMP5 WNK4 MYO1C SRMS ADAM32 HOXC10 TTC39A LTBR TRAF2 EPSTI1 GJB6 C17orf107 HPDL RASL11B TMEM171 BCL2L11 UHRF2 NUCLEOLIN PTCHD3 MFN2 M1AP IRF2BP1 FIGNL2 PRXL2A CATSPERT KCNE4 B3GNT2 SETDB1 SDHAF1 ICAM4 B3GALNT1 DND1 TP53AIP1 KHDRBS3 IFT38 ZNF354C G0S2 ZNF518B GPR85 KCNK5 DNAJC15 APOOL

Column: NIHMS1510941-supplement-8.xlsx-Table_S6-Unnamed_1
Caption: genes and 0/6 upregulated genes showed expected gene expression changes (Figures 6F and S10; **Table S6**)
Genes (75): HPDL DLX1 ZNF354C TADA2B CLMP SHCBP1L L1TD1 TTC39A UHRF2 SRMS APOOL CNP MFN2 LTBR C1orf226 VAMP5 TRAF2 MYO1C OR10AC1 KCNK5 ARSL NPFFR2 PSMC3 SETDB1 DNAJC15 FAM228A COIL B3GALNT1 IFT38 M1AP VWCE DND1 CD40 ICAM4 NTSR1 GPRIN1 EPSTI1 ADAM32 ELOVL2 TYMP B3GNT2 KCNE4 TRIM17 PTCHD3 NUCLEOLIN PRXL2A UBALD1 SDHAF1 CYTH2 PRKD3 FIBIN COX7A1 G0S2 ALDH1L2 SMKR1 GPR85 CASP8 RXFP4 WNK4 RASL11B UQCC4 TMEM171 KHDRBS3 CYBA STT3A IRF2BP1 ZNF518B GJB6 BCL2L11 HOXC10 CATSPERT ME1 CCDC89 TP53AIP1 C17orf107

Column: NIHMS1510941-supplement-5.xlsx-upregulatetd_genes-Table_S3_Upregulated_genes_in_HFK_expanded_in_EpiX_in_comparison_to_HFK_cultured_in_KSFM
Caption: total of 14 HFK transcriptomes under various conditions by RNA sequencing (RNA-seq) (Figure 2A; **Table S3**)
Genes (236): ANKRD33B TGFBR3 CTH LAMA5 OLR1 STMN3 SECTM1 USH1G OTUD1 GLS2 HOGA1 STAC SRGAP3 LRRC7 STOX1 TCEA3 STARD5 MOCOS PLA2G4B IGSF9 KLK10 TP73 KIAA1958 NPL ZBTB16 IFFO2 ABLIM1 SEMA3G SYK NAPRT ALDH3A1 ALDH4A1 MITF CATSPERG TH SLC5A3 RASL11A CFAP251 JAG2 ARL4A PRKCE SLC16A5 DSG1 S1PR5 C6orf141 GNAO1 MERTK EDN2 DIS3L SPTLC3 SYT16 DLL1 AQP3 NR4A3 CNKSR3 PIR NR4A1 GRAMD2A CROCC SASH1 MAP3K14 IRX2 FKBP5 BCAM PER1 PRODH TMEM63C CPA4 NOS1AP PTGER4 TRERF1 KITLG PCSK5 SLC7A5 CFAP57 LGR4 ITGBL1 KLF15 SLC16A14 IGFBP3 FANCE ADM LZTS1 CPVL FRRS1 NRG1 GCLC PRXL2A FAM25A SEMA3B COBLL1 GCSAM ZNF395 ASCL2 CYFIP2 GABRE NPNT NOS1 SYT12 CELF2 CYP4F11 PIK3C2B NEMP2 IRS1 ANKRD2 BDKRB1 CCK DLK2 MID1 LRRC8B RASSF10 GSE1 CAVIN2 RNF227 SLCO4A1 SLC47A1 PLA2G4F EPGN SULT1A1 PTGS1 SULT1E1 CDC25B CCDC88C MASP2 DENND3 HRNR FDXR NMU SAPCD2 FOLH1 RELT ELOVL7 EPB41L4B CBX2 SOX11 SYBU SLC2A5 WFDC5 JMJD7-PLA2G4B C10orf67 PPARGC1B SHOC1 EPS8 AP1S3 HAUS4 ABHD6 EML5 BLMH MAP7D2 GLDC NOTCH1 DST EVPLL DEPDC1B CFD PIAS1 ENTPD2 BTG2 PLEKHH1 KIAA1671 BAIAP2 CA2 ICOSLG MTSS2 EVA1C ZNF331 TRAP1 WNT10A SLC47A2 AMOTL2 MPV17L KCNB2 PDLIM2 HLF LYPD6B MATN2 ALOXE3 MROH6 DOCK11 MAPKBP1 SLC2A3 PER2 ITGB7 ELAVL2 HSPA4L RAB30 GSR OXCT1 P3H2 TUBE1 RAET1E KLHL13 IQANK1 ZNF608 WNT4 CREB5 CPNE7 FGFR3 CENPP NCOA7 KCNJ2 TMT1A CACNA2D3 GHR FIGN MAP2K6 WEE1 FGF2 SFMBT2 TSC22D3 SLC25A25 MMRN2 IMPDH2 BNC2 ABCA12 C1orf226 DUSP5 PLA2G4A IMPA2 C21orf91 JADE1 EPHB6 TGM4 FBXO16 JMJD7 ZDHHC11 PEG10 RTN4RL1 PSG6 VSNL1 IL6R AVPI1 SKP2 STAR BCL6 REEP1

Column: NIHMS1510941-supplement-5.xlsx-upregulatetd_genes-Unnamed_1
Caption: total of 14 HFK transcriptomes under various conditions by RNA sequencing (RNA-seq) (Figure 2A; **Table S3**)
Genes (238): PPARGC1B ZNF608 CPA4 LYPD6B ZNF488 SAPCD2 TMEM63C CTH STAC SECTM1 KLK10 CCDC88C TH REEP1 LZTS1 AP1S3 MMRN2 CYFIP2 ZNF395 HAUS4 ZBTB16 C10orf67 PIAS1 ALDH4A1 ASCL2 TGM4 NR4A3 BLMH GSR MAP2K6 EPGN SLC47A2 HSPA4L DOCK11 OTUD1 RASSF10 KLHL13 EPB41L4B P3H2 STMN3 FGF2 ANKRD2 CATSPERG MPV17L SYT12 DLK2 S1PR5 MITF IRS1 PER2 ENTPD2 CBX2 CFAP251 KCNB2 USH1G C6orf141 FDXR MID1 SLC16A5 WNT10A OLR1 SPTLC3 GSE1 CREB5 LRRC7 TRAP1 ITGBL1 KCNJ2 CELF2 AQP3 IGSF9 RAB30 LGR4 BDKRB1 JMJD7 KIAA1958 HLF SLC16A14 ANKRD33B VSNL1 PLEKHH1 STOX1 SLCO4A1 TP73 RTN4RL1 GNAO1 TRERF1 WEE1 ARL4A PLA2G4F ENO1 MROH6 PTGS1 CA2 SFMBT2 FGFR3 GABRE BTG2 PRKCE GRAMD2A MATN2 ZDHHC11 FIGN PER1 NRG1 GCSAM SYT16 WFDC5 SEMA3B CCK IGFBP3 LRRC8B NAPRT NPNT SLC2A3 OXCT1 NCOA7 ZNF331 RASL11A EML5 EPHB6 SOX11 PIK3C2B IMPDH2 ALDH3A1 CPNE7 DST ADM IQANK1 CROCC GLS2 PRODH MERTK ITGB7 KLF15 ABLIM1 WNT4 CFAP57 NEMP2 EDN2 MAP3K14 DUSP5 HRNR SHOC1 DEPDC1B SULT1E1 PLA2G4B NR4A1 NPL SKP2 FBXO16 FOLH1 NOS1AP SLC25A25 SLC5A3 CENPP NOS1 TSC22D3 BCAM BNC2 CACNA2D3 FAM25A GLDC JADE1 TGFBR3 ELAVL2 LAMA5 ABHD6 DIS3L PCSK5 PRXL2A CPVL ELOVL7 ABCA12 TUBE1 TMT1A TCEA3 SULT1A1 IFFO2 RELT MAP7D2 BCL6 SLC7A5 CAVIN2 EPPK1 STARD5 COBLL1 STAR SYK PTGER4 KIAA1671 EVA1C PEG10 JAG2 DLL1 MAPKBP1 MTSS2 BAIAP2 CYP4F11 NOTCH1 FKBP5 MASP2 DENND3 SLC47A1 SRGAP3 IRX2 ICOSLG GCLC C21orf91 PDLIM2 IL6R GHR KITLG NMU SYBU ALOXE3 JMJD7-PLA2G4B SLC2A5 MOCOS SEMA3G C1orf226 AVPI1 EVPLL CFD PLA2G4A PSG6 FANCE HOGA1 DSG1 RAET1E AMOTL2 CNKSR3 FRRS1 SASH1 CDC25B EPS8 PIR IMPA2

Column: NIHMS1510941-supplement-5.xlsx-downregulated_genes-Table_S3_Downregulated_genes_in_HFK_expanded_in_EpiX_in_comparison_to_HFK_cultured_in_KSFM
Caption: total of 14 HFK transcriptomes under various conditions by RNA sequencing (RNA-seq) (Figure 2A; **Table S3**)
Genes (796): ST6GALNAC6 TUBA4A PLPP3 H2AC7 TUBA1A FER1L6 FSD1 OCIAD2 MMP25 KIF3C PXDN SGIP1 HS3ST2 PCSK1N SLC46A3 MEX3B ARSA RASSF4 POPDC1 SLC22A3 DZIP1L BEST1 HLA-B AFAP1L2 PMEPA1 CFAP20DC TNFSF12 MMP2 IL6 SEPTIN5 TENT5C RNF215 FAM47E-STBD1 FERMT2 PCDHGA6 SOX9 MLLT11 IGFL1 RGS19 SNURF ZFTA SERPINE1 CYP2J2 CCDC184 RAB9B MFAP2 SLC35G2 FUOM CLDN4 MLF1 PRSS12 H2BC21 NDRG4 TMEM44 PLAUR THEMIS2 SLC4A3 PGBD5 CD59 FAM171B MFAP3L PHETA2 NT5E SEPTIN6 XAF1 GSAP ZNF827 EVA1B APOC1 HDX SPX ARMCX3 ADCY7 IER3 CLEC11A ITPRIPL2 TSPAN17 EPHX4 ZNF69 CGN CD74 TMEM74B FMOD AK5 TPST1 GJB4 C3 FRMPD4 ZCCHC24 PLEKHG1 CDYL2 ABCD1 TNFSF12-TNFSF13 NEDD9 HYI EGLN3 LRAT FBXO39 SPATC1L CHRNB1 VLDLR PCDHGB1 KYNU KRTAP19-1 RHOJ TRPC1 CCDC74B SULT4A1 LIPT2 GSTM2 RFTN1 CWH43 GUCY1B1 ANGPTL4 CTSF HVCN1 MRGPRX3 MRAS KLHL5 FAP KRT81 SACK1A ARHGEF25 UCN2 IFITM3 SALL4 LARP6 LTBP2 POPDC3 PTHLH HLA-A FN1 MDK OPN3 CMTM7 ABCA1 SAMD9 SMAGP TGFBI ISG15 RHOB S100A13 QPCT ST6GALNAC3 EFEMP2 PCDHGA8 CA13 KCNJ15 TSPAN12 NFKBIZ CCNJL SLC39A8 TPM1 PLOD2 SPINK6 FOXD1 PAPPA2 C2CD4C SEC14L2 ITGA1 LGALS1 KANK4 CXCL3 KIF13B RAB43 SULT1B1 ANOS1 PTPRK BTG1 SYNGR3 SERPINA3 TMEM35B C18orf32 RASA1 CDK15 IL31RA PCDHGB7 SRPX GP1BB PDZK1IP1 NTM FAM180A HERC6 CITED4 IFI6 PLPP4 SP110 CD1D KDELR3 BRSK1 CERCAM CD63 CREB3L1 FUT2 CALHM5 SMIM1 DNAJB2 CXCL1 TMEM86A KRT7 TMEM106A ZNF154 COMMD7 KHDRBS3 ADAMTS15 ORAI2 HMGB3 TNNT1 EFCAB13 CACNB1 DOCK2 TMSB15B CLDN23 VIM ADAMTS9 USP43 JHY MICAL1 SHROOM4 ACP7 LMO2 IGSF22 PRSS3 MTSS1 PLXNA3 IL24 MGLL DYSF XYLT1 RILP TMEM45A ZNF365 MMP14 NRCAM IFNK C12orf75 IFI44L TRAPPC3L VMP1 UBASH3B DDX60 PLD5 RNASE7 MYH15 SLC4A4 ZNF439 SMOC1 MARCKSL1 NOL4L KCNC4 PIGZ PCDHGA7 GPR176 APCDD1L HECTD2 FUT3 PPP1R1C NAGK SYT11 ZNF662 GPR85 CTSC CXCL5 TRIML2 SHC2 ITGAV ABCG1 GULP1 PLPP2 FERMT1 AKAP12 NT5DC4 MATN3 DAB2 PLOD1 ALDH1A2 ARRDC4 IGF2 VCAN ABTB2 CNTNAP2 RTN2 ST3GAL4 ZNF630 HHAT ODAPH ATOSB MAP1B VEGFC FBLN1 ITGA5 PORCN GRK5 OSBPL7 TGFB1I1 TRIM46 IFIH1 HELZ2 TUBB3 DDAH2 CORO6 WNT5B ZSCAN4 MEIS3 SLC13A5 MT1X RASGEF1B RAB15 STYK1 STAT2 TMEM156 FOXL2 CCDC74A COA3 ARHGEF40 GLT8D2 B4GALNT4 TNF BPGM RAB40B KIF12 IFIT1 SELENOM CTSS HOXD8 CNGB1 ATP8B2 TM6SF1 SERPINB6 ZNF532 LMCD1 NUAK1 YPEL5 MSX1 ARMCX2 FSIP1 MIA PLSCR1 CIB2 NFATC4 EMILIN2 SLC12A5 ALOX5AP CALML3 NYNRIN HAS2 MMP10 MSRB3 PCDHGA10 LARGE2 IFITM1 PAPPA CCDC68 CST6 IGFL3 DNAJB5 LAMB3 FZD7 CHN1 EPB41L3 PSENEN CXCL8 FPR1 FGF5 PARP12 SLC25A43 CAMK2N1 HSF2BP SAA2-SAA4 KALRN FTH1 IL32 IFI27 FBN1 COL8A1 P3H3 CD163L1 CYP27C1 OSTM1 MAGEE1 INHBA PPBP IRAK2 FHOD3 DBNDD1 GPSM3 TTLL7 HOXB7 LAMA3 VAT1 IFI44 OPRL1 REPS2 IDS RTL5 IFI35 BST2 SAMD9L ZPLD1 CSF2 PIWIL4 STBD1 ANO1 SMAD7 SEMA7A SOX4 SV2A PARP9 PCDHGB6 SH3KBP1 CDK14 SHROOM1 OAS1 GPR68 SHC4 METRNL CDA ERO1B RIGI DTX3L NACAD PCDHGB4 KIAA1549L TDRD7 MT1F SMARCA1 ITGB3 KPNA7 CTSZ CAVIN3 SETBP1 ITGA2 MT2A CTSB MCAM SLC66A1 ABR IL11 ZNF415 PDLIM4 RFLNB ADAMTS1 CCDC9B IRF7 TLR2 TGFBR2 ANPEP SLC2A6 LZTS3 PMP22 SRSF12 COL4A2 SHFL DOK4 CDKL2 ZBTB47 GPR132 PML CARD11 B3GNT3 SYDE1 THBS1 CALB1 LIMD2 DYNLT3 PCDHGC3 SYT17 CAPN14 PPP1R3B CDH2 CDC42EP5 TXNDC17 TNFAIP2 SRRM3 SAMHD1 LIF CD40 ANXA6 CA3 PCBP3 SYT1 PCDHGA1 RGS18 PTGS2 PCDHGA12 PCDHGA9 INSC PEX5L PCDHGA4 ARMCX6 TMPRSS11D MX2 CCDC102A POSTN AAMDC TBC1D1 CYP4V2 IRF9 LPCAT2 L1CAM MMP9 PLAT APOBEC3G CDK5R1 SLC9A5 FHL1 HSD17B2 LBH TNIP1 RRAS IGFBP4 COL7A1 C11orf91 CMPK2 B3GNT9 TMEM98 KRTAP2-3 NFE2L3 PEA15 THY1 SLAMF7 BNIP3L GRIN3B ADAM23 IFI27L2 IGFBP7 REC8 CHST2 IFIT3 PHF11 TM4SF19 DNAH5 ROBO3 HLA-F GSTM3 INPP4B PYGB SH2D2A CXCL2 DLG4 SERPINE2 IL15 PDCD1LG2 DTX3 C9 SIPA1 RAI14 ENC1 PRCD SYT14 ZSWIM7 FRMD5 PLPP1 DRC11 MAP3K7CL NOG HSH2D PCDHGA3 AKT3 STAT1 SAA1 ITGB6 SEZ6L2 PTMS LOXL2 FOXL1 TP53I3 SCN2A ROBO4 FNDC4 MAPK8IP2 FXYD5 MCOLN3 AMIGO2 SDC2 DCBLD2 CTSO PLEKHO1 ENO2 PCDHGA5 IVNS1ABP ATP13A2 TRIM17 PTPRR DUSP10 B2M NEGR1 GPC4 MME EHD3 TMEM92 AEBP1 HSD11B1 LY96 MRC2 P4HA2 HSD17B14 FAXC PCDHGB3 MXRA5 CNTN3 PRDM8 KIF26B GSN CYGB SLC38A5 EMP3 PCDHGB2 OPTN MYOM3 MCRIP1 ARMCX4 TRO FBXO41 SLC41A2 HTR1D LRP3 CSPG4 CATSPER1 PARP14 PLA2G7 TYMP RABAC1 OAS3 COPZ2 TEAD2 GALNT5 TMSB4X KLHL6 MYCBPAP SLIT3 CORO2B PLA2G4C POLD4 CD82 TNFSF15 FMNL3 FKBP10 CRAT NCK2 ECM1 SLFN5 LAMC2 CAPN5 GPRC5C ADAM19 ADAMTS6 FBLN5 SPHK1 VNN1 ITGB5 C1orf122 SCN8A NAALADL2 KCNG1 KCTD11 PDE4A HSPA2 HOXA11 MX1 DEPP1 FZD10 WIPF1 NTAN1 CARHSP1 BEX4 HDAC9 RP1 UBE2L6 SEMA3C DDX60L RASA3 NPAS2 FAM114A1 PRNP PRR9 PCDHGC5 HMOX1 COL4A1 PRDM1 CNTNAP4 GAS6 MLPH USP35 SAA2 CARD6 HEPHL1 RNF152 SNX10 JAM3 CD226 EPSTI1 MAMDC2 TMEM255B PGGHG RIPK3 PCDHGA2 MAP1A SPATA20 SNTA1 SVIL SUSD4 JUN CXCL11 FAXDC2 PIK3CD APOE TSPAN1 RUNX1 PHLDB1 TM4SF1 PLXDC2 ANTXR2 PTPRB C1QTNF1 MMD COL1A1 TNFSF10 CFAP54 COL22A1 FCHO1 IFITM2 MIMS2 LY6E EFNA1 EVA1A SPRR2A FMN1 STC1 G0S2 HACD4 CPED1 RBP1 USP18 CYP2U1 NME4 PGM2L1 GDPD5 PLCB4 IL1R1 RAB42 SYNPO FIBCD1 RGS17 GDNF FABP3 RBP7 ACTRT3 TMEM132A ARHGAP31 CXCL10 HMGA2 RTKN2 LIMS2 PAX6 RHOBTB1 SH3BGRL2 ADAMTS4 NFASC ERLN PCDHGC4 JAG1 NRIP3 LPXN HECW2 OAS2 FGF11 TM2D2 MECOM SLC2A10 CPM FOLR3 PGAP6 PLAU SLITRK6 SLC10A2 HLA-C RTTN POU2F2 NLGN2 PCDHGA11 KRT6B TMC6 PHTF1 SKIL PFKFB4 LRRN1 RNF128 FOXF2 TRABD2A CPQ CALHM2 SCG5 GPX7 SLC35C1 TGM2

Column: NIHMS1510941-supplement-5.xlsx-downregulated_genes-Unnamed_1
Caption: total of 14 HFK transcriptomes under various conditions by RNA sequencing (RNA-seq) (Figure 2A; **Table S3**)
Genes (798): FOXL1 IL31RA CD1D PLA2G7 C12orf75 NAALADL2 VMP1 LBH SCG5 CALHM5 RILP KANK4 LIPT2 TENT5C HLA-B SERPINE2 CDC42EP5 PRNP HOXA11 DYNLT3 PLSCR1 TP53I3 CARD11 FUT2 PDZK1IP1 TMSB4X SLITRK6 FPR1 SULT1B1 TSPAN12 IVNS1ABP TRIM17 PCDHGB2 ST6GALNAC6 IRAK2 PCDHGA1 PCDHGA6 SLC41A2 SYT14 CXCL3 CSPG4 EVA1B CGN TRIML2 DYSF DOCK2 TNFSF12 FAXDC2 H2AC7 TMEM86A IL11 PCDHGB1 SEZ6L2 G0S2 TNFSF15 FTH1 SLC35G2 SAA1 ECM1 FKBP10 ENO2 ZPLD1 NPAS2 ZNF365 ORAI2 DEPP1 CPM MAP1B CHRNB1 RFLNB APCDD1L PARP9 COPZ2 NFASC FHL1 ANTXR2 RIGI ZNF662 SLC66A1 CCDC9B FBLN1 RP1 RRAS FRMD5 SULT4A1 FZD7 RTN2 PLPP4 SH3KBP1 CALHM2 PLEKHO1 CREB3L1 FN1 CDYL2 FMN1 P3H3 RTL5 CCDC74A MFAP3L SLAMF7 SLC39A8 PAPPA PLPP3 B4GALNT4 SYT11 HELZ2 BEX4 GULP1 CYP4V2 PCDHGB3 PCDHGA7 C1orf122 PORCN RAB9B MX2 FHOD3 TNF RBP1 SLC9A5 SYT1 HECW2 IFI27L2 PXDN TUBB3 IFI6 CCNJL ZNF827 COA3 HSD11B1 SLC13A5 DNAJB5 P4HA2 HOXD8 PRDM8 CMTM7 USP43 GPX7 H2BC21 PCDHGA11 RIPK3 SYDE1 SACK1A DCBLD2 ACTRT3 SALL4 NOG LZTS3 KIF26B CTSS VAT1 PLA2G4C ZNF69 CSF2 CDH2 ADAMTS9 ALOX5AP CARD6 STC1 ADCY7 MTSS1 XAF1 PCDHGC3 HS3ST2 AK5 HERC6 MATN3 SEMA3C HEPHL1 IGFL1 CTSC PLAT HSF2BP INSC PLD5 GPR85 SMAD7 TMEM255B RNF215 HSPA2 FERMT1 ITGB5 CTSO PHTF1 PARP12 PCDHGA2 SMARCA1 PEA15 NACAD MCAM HMGA2 PHETA2 TNNT1 OSBPL7 LY6E MYH15 FGF11 TSPAN17 PCDHGA8 ATP8B2 SH2D2A ARSA CD163L1 MMD LRP3 UCN2 ZCCHC24 HTR1D CFAP54 SMIM1 COL4A1 POPDC1 NRIP3 TGFBI NT5DC4 TRABD2A SPX RASA3 CD82 PTPRB VCAN PGM2L1 SRSF12 MGLL DBNDD1 CLEC11A MAGEE1 IGF2 SLC25A43 ZNF415 CDKL2 MLPH HAS2 TM2D2 GAS6 AAMDC BNIP3L TNFSF12-TNFSF13 KALRN MARCKSL1 ATP13A2 TM6SF1 FMOD DTX3 GRK5 XYLT1 CPQ SRRM3 OAS2 KIF3C IFIT3 IFI44L PTPRR MIA PDE4A PLCB4 CXCL1 IL32 SHROOM1 CALB1 IGSF22 SCN2A AFAP1L2 MAP1A CTSZ SNURF KCNC4 KCNG1 TYMP FAM171B PTHLH APOBEC3G GUCY1B1 MRGPRX3 TSPAN1 C2CD4C FAM180A KCNJ15 PAPPA2 EVA1A PEX5L RUNX1 FAM47E TMEM35B FOLR3 PGAP6 VIM SPATC1L ZBTB47 ANPEP ARMCX2 CORO6 PLOD1 STAT2 IER3 TPST1 TUBA1A ERLN GDNF CD63 TMEM44 KHDRBS3 LPXN BRSK1 EGLN3 LIMS2 ITGB3 PAX6 MMP25 KIAA1549L TUBA4A DZIP1L PHLDB1 CDK5R1 ZNF532 CHN1 ALDH1A2 MEIS3 CPED1 BST2 MT1X THY1 CD59 RNF152 COMMD7 HOXB7 FAXC IFI27 NFE2L3 RNASE7 EHD3 ARHGEF25 ZFTA IRF9 PIGZ CAPN14 IFNK JAG1 PRSS12 AMIGO2 TXNDC17 SPRR2A SHFL GPR132 YPEL5 COL22A1 CAVIN3 IL15 FMNL3 CYGB RNF128 CXCL11 LIF KRT6B CERCAM RAB40B SLC2A10 MAMDC2 ITGA1 B3GNT9 SNX10 APOE CXCL2 ISG15 TBC1D1 RGS19 SDC2 FNDC4 SMAGP TGFB1I1 SETBP1 IGFBP7 HLA-F FER1L6 NFKBIZ THBS1 REC8 SLC4A4 CHST2 DDX60 MYCBPAP MFAP2 LRAT NTAN1 CDA RASSF4 RGS17 SAA2 PML SMOC1 HLA-C MLF1 IGFBP4 PTPRK ABR POLD4 SLC10A2 FBXO41 HLA-A AKAP12 PCDHGB7 EPSTI1 LAMB3 TDRD7 RAI14 CNTNAP4 PDCD1LG2 MRAS TNIP1 VNN1 CAMK2N1 RAB43 ADAMTS1 FOXL2 PCDHGB6 EFCAB13 PLAU PMP22 IFITM1 ADAMTS6 PGBD5 NFATC4 SNTA1 ZSWIM7 SLIT3 DTX3L PCDHGB4 NOL4L HVCN1 PFKFB4 HDAC9 GRIN3B ITGAV CACNB1 OPTN ANOS1 MYOM3 SEMA7A APOC1 PDLIM4 GDPD5 SIPA1 FABP3 RHOBTB1 MXRA5 CTSB FCHO1 LARP6 GPR68 OAS3 KRTAP2-3 HSH2D JAM3 TMEM74B GPC4 L1CAM METRNL HDX MME FSD1 SLFN5 CCDC74B DUSP10 CA13 RAB15 EMP3 LMCD1 CIB2 QPCT CST6 ARMCX4 PTGS2 ARRDC4 DRC11 ARHGAP31 ADAMTS4 TM4SF19 AEBP1 ROBO3 IFI35 ITGA2 SLC4A3 LARGE2 PLXNA3 SPATA20 SP110 LMO2 FZD10 DAB2 CD226 ST3GAL4 ITGA5 CLDN4 OSTM1 ABCA1 PSENEN NEGR1 WNT5B KCTD11 LOXL2 SAMHD1 THEMIS2 VEGFC IFITM2 PLOD2 PCDHGA4 SLC12A5 KIF13B OPN3 SYNPO HSD17B2 TNFSF10 FBN1 PCSK1N RHOB NLGN2 TTLL7 COL4A2 CYP2J2 KDELR3 PYGB SAMD9 HMOX1 TEAD2 NEDD9 TMEM132A H2AC19 FAM47E-STBD1 MSX1 NAGK MT2A MAP3K7CL BPGM HECTD2 GPR176 FBXO39 SH3BGRL2 ANGPTL4 PCBP3 SPHK1 ABCG1 SAMD9L CALML3 PCDHGA10 SHC2 PPBP IFI44 CTSF UBASH3B PGGHG ST6GALNAC3 NYNRIN TGFBR2 ZNF439 SHC4 PRCD TPM1 CRAT LY96 INHBA PCDHGC5 RABAC1 CDK15 RHOJ DNAH5 ROBO4 CNGB1 MMP10 CFAP20DC UBE2L6 FUT3 IL6 PLAUR MT1F NTM KRTAP19-1 ARMCX6 KRT81 REPS2 DDX60L CARHSP1 LAMC2 GSTM2 CMPK2 SELENOM FAP NCK2 MMP2 PCDHGA9 CD40 ANXA6 LRRN1 NT5E IGFL3 IFITM3 TNFAIP2 GSTM3 PCDHGA5 FOXD1 POU2F2 CNTNAP2 OAS1 CXCL5 FXYD5 FGF5 GPSM3 CYP27C1 ITPRIPL2 FUOM PTMS GSN TM4SF1 EPHX4 JHY AKT3 PCDHGC4 GP1BB FBLN5 S100A13 PPP1R3B INPP4B H2AC18 MEX3B SERPINB6 KPNA7 TRAPPC3L HHAT USP18 SKIL CYP2U1 GPRC5C B3GNT3 ADAMTS15 COL7A1 LIMD2 ATOSB VLDLR ABTB2 RASA1 RAB42 EFNA1 IFIT1 GLT8D2 PCDHGA12 TMEM45A CAPN5 PLXDC2 USP35 PRR9 CA3 B2M MRC2 PPP1R1C KLHL5 OCIAD2 HACD4 SLC35C1 HSD17B14 IL1R1 SAA2-SAA4 KYNU ABCD1 COL1A1 CNTN3 SEC14L2 C1QTNF1 SUSD4 MSRB3 CD74 FSIP1 PRSS3 LAMA3 CLDN23 LPCAT2 MMP9 MECOM DOK4 RGS18 PLPP1 TMEM156 TMC6 MCOLN3 SGIP1 ODAPH ADAM19 BEST1 TRO TMPRSS11D SV2A ARMCX3 PMEPA1 HMGB3 GALNT5 NME4 KRT7 EMILIN2 SYNGR3 ENC1 MICAL1 CCDC68 WIPF1 POPDC3 C11orf91 TMSB15B TGM2 FOXF2 TRIM46 ITGB6 CXCL10 BTG1 SLC2A6 TMEM98 LTBP2 ERO1B JUN ZSCAN4 NDRG4 PALM2AKAP2 IL24 MX1 MDK STYK1 SYT17 SERPINE1 RFTN1 EFEMP2 CITED4 OPRL1 ANO1 PHF11 RASGEF1B SLC22A3 TLR2 PRDM1 GJB4 SVIL DNAJB2 MIMS2 FIBCD1 IRF7 TMEM92 ARHGEF40 MAPK8IP2 SCN8A MCRIP1 C9 PIWIL4 SLC38A5 TRPC1 PLPP2 CXCL8 HYI RTKN2 PIK3CD SRPX POSTN TMEM106A FERMT2 COL8A1 STAT1 MMP14 PLEKHG1 KLHL6 DLG4 NUAK1 IFIH1 KIF12 CCDC184 NRCAM RTTN ACP7 SOX9 CCDC102A SOX4 SLC46A3 MLLT11 DDAH2 CDK14 ZNF154 LRRC3 SERPINA3 ZNF630 ADAM23 PCDHGA3 PARP14 CATSPER1 SHROOM4 C18orf32 CORO2B IDS RBP7 GSAP LGALS1 FAM114A1 EPB41L3 CWH43 C3 SPINK6 FRMPD4
